Gene lists read by software from the paper's tables and supplementary files (Rummagene). Names were converted to human gene symbols, whatever the organism studied; row order is not kept.

Genes (10): TMPRSS12, RIPOR2, NKAPL, ACP1, IHO1, TPPP, CRISP2, PSKH2, PRSS36, TNS3
Column: 13148_2025_1877_MOESM1_ESM.pdf-1-UCSC_RefGene

Genes (688): ONECUT1, GORASP2, METAP1D, LMTK2, KCNMA1, MCCC1, SHISA6, PTK7, PCTP, ROPN1L, NDUFA5, RBM17, ADGB, ZNF620, GRIK4, DDC, C3, PDE8A, HLA-B, DLGAP2, IGSF21, GREM2, ADCY9, SLC8A2, TACC3, TMEM171, SIRPG, GPR37, ZFYVE28, ROR2, MAN1B1, FMOD, OLFM2, ZNF407, OSGIN1, HDAC4, MB21D2, PTPRG, CPA5, MIER2, TMEM101, ELMOD1, TUBGCP3, SLC6A5, TTLL4, SUSD5, SMTNL2, TRIM36, ZNF510, NOSTRIN, CREB3L2, PTPRQ, STYK1, WDR20, PRXL2A, PNMA8A, CCNA1, CA10, RIMS1, PTPRE, ZMAT4, COL27A1, CRB2, B4GALT5, AGO4, ARHGAP28, CDC42BPB, RP1, NCAN, ESRRG, RNF4, VTI1A, ST8SIA3, DHX32, TJP1, IQSEC1, HBP1, SYNDIG1L, DPYS, COL13A1, FARP1, C1orf94, MICAL2, ITGA2B, RBFOX3, ECHDC3, GABBR2, TRAPPC10, ARRB2, HNMT, PAX1, DLG5, NADK, ARHGAP24, MMP9, SRD5A2, LHFPL4, PIWIL1, PTPN5, PTH2R, PAX2, CHD7, CACNA2D4, KLF9, PGBD5, KMT5B, LMF1, SCGN, BTNL9, LARS2, NID1, PALM2AKAP2, AFP, CCNG2, PLCH2, HOOK2, CTNND2, ALG1, NFIC, VGLL4, ATP8B3, POC1B, CAMTA1, ADGRD1, IRF2, PIGR, RYR3, CD1B, GDF6, PLOD2, PHACTR3, C2CD2L, GFPT2, CCDC92, TMEM131, TRIM44, OTX2, TENM2, SYNJ2, TMEM243, ABO, KIF26B, KIF13B, ADAM18, SHPRH, MYOM3, ARHGAP26, KCNAB2, TNR, BCL2L10, SULF1, PDZRN3, SCG2, MYO7A, PTCH1, HTR3A, HOXD3, SYT6, SH3BP4, PKHD1, OPCML, ENPP6, SIGLEC11, JMY, DHX40, EMID1, FRMD1, PGLYRP1, ZDHHC19, MXRA8, PLS1, FAM234B, MAPK4, PRDM9, UBR5, PTPRT, ZPBP2, SLC22A9, GDA, LPAR5, FOXA2, PRRX1, TOX2, EIF4G1, PARP16, OTOA, P3H1, ST18, SSTR1, TBR1, TRIM4, ACKR3, COX7A2L, PIWIL2, GPR6, ADAMTS20, CAMK1G, RBMS1, ZIC1, TBC1D12, CPLANE1, ABLIM2, ARHGAP5, SHOX2, MAML1, CLVS1, KCNK10, SEMA6B, PALM3, SMOC1, DNM2, TBCD, RAB7A, LY6L, FOXK2, LARP1, KCNIP3, CRTAC1, XKR6, SMYD3, BIN2, SLC34A3, ADAMTS16, UNC13A, ZNF43, LHFPL2, APMAP, MRM1, ARID1B, SPRED3, CCDC181, NIM1K, PDE7A, ATN1, RCC1, CDK19, TASOR2, DUSP15, LDHAL6A, CFAP100, UNKL, MRI1, HAPLN1, CACNA1A, PCDHGA1, KCNS3, SPOP, ADAT1, KCNA4, PADI6, SIK3, LGALS2, TNRC6C, SYT7, SPEG, JPH2, PRKCQ, CHST15, PTPN2, CDH12, TSKS, MVB12B, SHISA7, LUM, CCDC152, C1QTNF8, FYB2, ZNF696, NCAM1, PARVA, CTNNA2, FBXO31, LRRCC1, PSD3, SLC12A1, TTC6, ZFHX3, PTPN3, ZNF496, CELF2, KLHL40, APBA2, SYTL3, HRK, PITPNC1, KIF25, NADSYN1, MINAR1, C10orf67, DSCAML1, COL18A1, TRAF1, DPYSL3, CD160, CAMK1D, USP29, DOCK9, CARS2, ETV2, UEVLD, ROBO2, BSPH1, FIGLA, METTL24, MGLL, PTPRR, GABRB3, GSG1L, PITX2, NOS1AP, GOLGA3, VWF, ALK, COL23A1, ACTA1, OTUD7A, PSMA8, SEC14L1, HRH1, ALOXE3, CDH11, ADGRL4, VPS37B, CCDC61, CHL1, CNTNAP5, NOM1, L3MBTL4, TACR3, SPTLC3, HK2, ANO1, INTS15, GRK5, EVPL, TNNT3, GRIK2, NRP1, B2M, CDH8, DNAI1, KCNJ6, SLC7A7, GRIN2A, GLT1D1, STON2, CDH13, AP3M2, RBMS3, TMC5, HHAT, NTN1, CCDC73, NALF1, MGRN1, MPIG6B, MFHAS1, CCDC33, KANK3, CYP24A1, FEZF2, CHRNA4, HLA-C, CFAP65, VHL, FBLL1, LETM1, RRAGD, FBXL16, TRAF2, ADGRG6, CENPV, PRDM16, GPM6A, CCKBR, CPM, NLRC5, SCAND3, ARNT2, ASPG, ERI3, EPN1, VTCN1, CLSTN2, RAB11FIP4, BRD1, RXRA, TLE7, VSTM2A, SOX6, MSX1, KLHL29, UTS2R, XPO7, RSPO1, NAALADL1, PTPRN2, DNAJB12, UNC79, ONECUT3, CBFA2T3, CENPE, GUK1, NFATC1, GNA12, PEX10, EPB41L4A, TENM4, PRPF8, NRCAM, ST6GAL1, RGS6, UNC5D, PTPRN, SFSWAP, PDE6B, PRDX1, LIFR, ASIC2, NR2F1, NCOA1, KDSR, CHRM3, CHLSN, RERG, DCAF4L1, KSR1, CCSAP, MAST3, HSD17B13, RAB11FIP3, COL20A1, DNAH9, KIT, DIP2C, CKAP2L, ALPL, CALN1, UNC5A, TAF3, RADIL, TPM4, SYBU, PACSIN1, TRPM3, THSD4, SFRP1, PPIG, CELSR1, SETBP1, CSMD1, ANKS1B, THSD7A, MACROD2, TTC34, PYROXD1, RAB20, TPD52L2, DKK2, VOPP1, ARHGAP39, LILRB5, POLR3A, SGCD, COX17, CECR2, FZD5, MTG2, ARHGEF12, ADTRP, ADAMTS12, ACTL9, TP73, CCDC149, GRM1, MXD1, SGK1, C9orf152, KIF1A, TPRG1, DHX16, ASTN2, PLCXD3, RASA3, PKP1, PPP1R9A, COL6A6, DDX10, SPDEF, NPTX1, BMP10, BAHCC1, SLC22A3, KCNN3, METTL27, LMTK1, PDPN, CSGALNACT1, CDX1, COX19, BNC2, CCDC68, PAH, VPS53, NAT10, S100P, RBFOX1, SLITRK3, RGS4, RAPGEF5, CH25H, GLRA1, SRC, CNTNAP2, PTX4, MED27, COMP, NXPH1, PAX3, SNRNP35, KCNQ1, DCLK1, POU4F2, PMEPA1, GSE1, FGF4, NCKAP5, NDRG4, HMX1, GALNT8, C14orf39, NELL1, BICC1, TCERG1L, GRB10, EFHC1, LSP1, NQO2, PREX1, VASH2, ATP8A2, LDLRAD4, PRDM2, KCNAB1, MGST1, LIG3, GALR1, TMEM271, POR, SLC9A3, CACNG2, CPNE2, DPP6, TTLL12, RIMS4, CAPZB, NCLN, CBLN4, ZFP42, SEMA5B, IFT172, TMEM132D, GRID1, LRPAP1, GAS2L1, CNNM1, VPS50, PDGFRB, HHIPL1, SEMG1, LRRC4C, PIEZO2, KIAA0513, HHLA2, C10orf143, SPMAP2, AASDH, PXDNL, GAB4, RAB12, BEND7, PITPNA, SLAIN1, NTM, BAIAP2L1, SLC12A5, PDE4D, PRR3, PSMG2, RPTOR, PLD4, MACROD1, RELN, GMDS, MARK2, CDH4, CHN1, KIRREL3, JAKMIP3, CHST8, RBMXL2, TTYH1, DPP9, NLRP8, HSPA12A, SGMS2, POU2F3, AGAP1, ARHGEF33, GNA15, KIAA1217, SEZ6L, SH3D19, PTCHD3, PAWR, TSHZ2, PAX4, PDE9A, SOX18, HAVCR2, TENM3, CACNA1I, TNXB, MAST4, SPOCK1, ARRDC4, SRPK2, NCOA7, PDLIM3, RXFP3, SPHKAP, NEIL1, SLC6A15, UHRF1, PACC1, KIAA1755, CAMKK2, BCL11B, FRZB, HOXC13, MAFB, TMEM131L, PHYHIPL, PLCL2, NFIX, CYP4X1, RGL1, ANKRD16, ADAMTSL1, GRID2, SEPHS1, FNBP1, GABRG3, EXOC2, MAP3K7, TBPL2, VAX1, STRN4, ROBO3, NF2, PLPPR1, PCSK2, USP32, MSI2, GATA4, C2CD2, DLG2, CCDC177, SIM1, ZNF578, HIVEP3, RPS6KA2, PPP2R1A, CCDC42, LAPTM4A, LIN28B, SOX17, SDHAF1, GLP1R, ZFP37, CAMK2B, GRAP2, NOVA2, PLPP2, ARHGAP21, OR3A2, MARCHF1, MAP3K9
Column: 13148_2025_1877_MOESM4_ESM.xlsx-JAK2vsCALR-Gene_Name

Genes (525): AGFG2, LANCL1, KIF5B, NFKB1, RGS3, ITGB1, XKR4, TYW1, COX7A1, BICD2, GNA12, TSPAN5, SNTG1, KLHL40, RTL6, PRKAB2, ARID5A, IQSEC1, PLCXD3, KCNAB2, TBR1, INPP4B, CSMD1, EFHC1, SLC16A3, MGST1, DEUP1, NIM1K, COL4A2, ZFP1, NXPH1, SLC6A17, AMPD3, ADAMTS9, PSMA8, RAB11FIP4, VIPR2, ESRRG, UST, EPN1, RRM1, TMEM232, NODAL, BTBD19, BRSK2, SHISA7, SMYD3, CD160, GALNT9, GAS2L1, LRRC75A, EFR3A, OCIAD2, ZNF107, IQCE, SEPTIN11, AFDN, HOXB13, OR8K3, S100Z, NOS1AP, TBX15, ITGA3, SOX6, CLASP2, CAP2, ZDHHC14, PEBP4, BICC1, KCNG2, MYO7B, DLC1, PPP2R2C, RPTOR, SMG6, IGSF10, MVB12B, DSCAM, TRIP10, PITPNA, STC2, GPR158, RIN3, KLRC4-KLRK1, ATL1, TCF21, PSME3IP1, ASIC2, QPCT, GLT1D1, C12orf42, TTLL1, RC3H1, KCNQ1, GALM, IFFO2, SLC6A15, NUS1, PDE4D, PGBD5, PUM1, ARHGAP26, HOOK2, DUSP14, GNA15, FBLL1, CHUK, TRIM27, PIP4K2A, PTPN3, RAB12, VPS26B, DYRK2, ROBO3, IFT70A, RBM26, MTNR1B, SYT7, EPB41L4A, UBAP1, SEMA6D, ETFBKMT, MYO16, NUDT13, PXDN, EVA1A, IQUB, CSDE1, BMS1, TJP1, ATP8A2, SLC36A2, AKT1, EPB41L4B, PTK7, ADORA2B, MFAP3, GRK1, PRDM16, TMEM101, FMN2, CDKN2AIP, PACSIN1, BAIAP3, BNC2, LRFN3, JAKMIP3, RFX2, GREB1, NTN1, COX7A2L, QPRT, MEIS2, EFCAB6, LHX3, KCNA7, ADIPOR2, THADA, SPDEF, FURIN, CDK6, SYT2, ATP10A, HNRNPUL1, HTRA3, UNC5D, CTNNA2, PDE8A, KIAA0319, ZNF236, NELL2, CYTH1, CDH18, TNXB, ECRG4, FOXK1, CDH11, ADAMTS2, ADPGK, MRTFA, NALF1, FRMD4B, DLGAP2, SYNGAP1, RSPO1, PHGDH, VSIG2, ARFGAP3, SYT12, HOPX, C4BPB, PTPRG, COL20A1, SLC6A1, SMPDL3A, RAD51B, ZXDC, PLEKHH1, USP18, PHKB, RFPL2, ANKS1B, PTPRN, CD164L2, ABR, LIN28B, DPP6, ADCY1, PCSK6, CPA5, HHIPL1, HMCN2, CPEB4, CDYL, AGO4, P3H1, SLC6A18, CAMK1D, SYT16, PAX7, MAGI1, CSGALNACT1, CACNA1E, CRYBG3, TRAK1, GALNT2, SBF2, PALM2AKAP2, TFAP2D, SOX17, ACSS2, HLA-C, TBX20, ZFP37, R3HDM4, FRZB, STYK1, ZNF827, PHACTR1, COX19, FNDC1, INVS, BCL9L, PDZRN3, PRTG, ARK2C, JCAD, ZPBP2, CCDC185, MARCKS, MAFK, IQCJ-SCHIP1, TBC1D32, SZT2, ARHGAP42, RGS7, IGF2BP3, CYFIP1, GSE1, COA7, DYM, PIMREG, TRIM44, NUDT17, C16orf95, ZNF718, SCG2, SGMS2, MTUS2, PAX4, UTS2R, MGRN1, GLP1R, SPG7, SPOCK1, RBM20, NR5A2, SLC9A3, LSAMP, ACAD8, TNRC6C, HDAC4, NADK, KLHL8, WIPI2, VPS50, AUTS2, MAFB, MYO5B, ZCCHC14, LMO3, TUBGCP3, CELF2, PDE10A, SIM2, KIRREL3, FKBPL, KCNK10, LSP1, LIN54, ESYT3, NCOA6, DIP2C, MELK, GRID2, SDK1, KCTD15, SHE, PRRX1, PRKD3, LMO4, HPCA, FERRY3, C6, LRIG1, SLC44A1, ALX4, IGSF21, GGACT, SEM1, BTNL2, TRPM6, EGLN3, MCM2, LZTS2, ACVR1, PPP2R1A, NTMT2, SPTBN4, CELSR1, RRAGD, CDH13, TEX30, TTC34, MORC1, CNDP1, GINS1, SHCBP1L, KCNC4, MOG, TCF7, TRABD2B, SSR3, DDAH1, POM121L2, TTLL11, ABO, VTI1A, FUOM, SMTNL2, RUNX1, UNC79, JMJD8, AGBL2, HLA-DRB1, PIWIL1, CARD11, CNTNAP5, ARHGAP21, CCDC60, NOD2, UEVLD, KANK3, FYB2, LHFPL3, CA12, PAX6, XKR6, MKNK2, RPS6KA2, MXD3, HDAC9, ROBO2, SSBP3, IL10RB, PHACTR3, LDLRAD4, NALCN, SYNJ2, TCEA3, PAH, KDM5B, CNTN1, CHST8, METTL24, KMT5A, SORCS1, CAMTA2, FGFR2, ALOXE3, DPYS, DNAI3, PLEKHA7, MROH2A, KCMF1, IRF2, GLRA3, PTCD2, MNT, CMTR1, PTCHD4, KIF26B, TMEM132D, TTYH1, DLK1, EMC3, PTPRM, ANO5, OSBPL5, P2RX3, GRID1, FSTL4, CDH22, SLC26A9, PTPRE, SPECC1, MTFMT, EYA1, CALR, BSDC1, EXOC2, GPC6, CRYBA2, TPM1, WNT5B, SORD, POU6F1, GATA4, MUC6, NEK6, GABRB1, KLK10, PLS1, CDH8, OSGIN1, TENM2, SOST, TMEM132C, NTM, POLD3, HSPA4L, DMAC1, PPFIA2, MAST4, MAP3K20, LGR4, SND1, SLC35D4, NHSL3, LASP1NB, BORCS5, CDH4, PRR5, ADAMTSL1, FAM107A, MNAT1, SCN2A, MKI67, OR4X1, FBXO17, KLF9, RBMS1, NRDE2, ZNF620, RHOH, INSIG2, TMEM196, STON2, CRADD, PIANP, CCDC152, ECHDC3, BTNL9, TDRD5, NXN, VHL, SLC4A4, PRSS3, TRIM36, NMT1, TTC8, AXIN1, FGF14, DSCAML1, TOR1AIP2, CCDC149, MSANTD3, SLCO5A1, ADGRG6, ESRRB, FCGBP, KCNJ4, XPNPEP1, PTDSS1, ZDHHC19, LARGE1, PTPRN2, MARK3, GNAQ, SHANK1, VPS13D, MFHAS1, FRAT1, BSX, NLRP8, PDE4B, HS3ST3A1, SLC9A9, PTH2R, TPCN1, KCTD5, ADAMTS16, SOX18, KIF1A, MSLN, GALR3, RASGRF1, IZUMO2, NXPH2, RBFOX1, EXT1, CFAP69, CTNND2, SAMD11, TENM4
Column: 13148_2025_1877_MOESM4_ESM.xlsx-JAK2vsMPL-Gene_Name

Genes (1798): MGRN1, MIA2, RFX3, MICU1, DPYS, SVIL, SGK1, LRCOL1, TRIM4, DMWD, FLNB, XYLT1, CA6, AQP8, CSF3R, POC1B, DENND3, VAT1, ZBTB20, TBC1D31, CTBP2, RTL6, PCED1B, ACSM6, TYW1B, CCDC200, SRD5A2, HNRNPC, PTX4, EYA1, IL1R1, DYRK2, BLTP3A, MARCHF1, ADD1, OR11G2, CDC42BPB, TUBE1, GPR85, KAZN, SPIN1, FBXL17, TBL1XR1, INSC, PHACTR3, ALPI, CCDC149, SLC35F1, SETD1B, STK38L, INTS15, GRAMD4, DNAH9, PHYKPL, UBAP1, CRYBA2, NRG1, CAMK2B, TNRC6C, ADAMTSL1, ODAD4, ARHGAP39, SEL1L, ELL2, HOPX, SLC9A8, RRBP1, KIF25, GLT1D1, PHGDH, SLC9A9, GRIK3, B3GNT7, TACC1, CIBAR2, RGS14, SRSF10, XPO6, SH3PXD2A, CDH18, CGN, ADAMTS2, ATP6V1B2, TMEM138, NLK, GLI2, SPIDR, NRXN1, CLIP2, TNRC18, CINP, GAPVD1, PAG1, GTPBP1, HBS1L, DNM2, EPB41, MTRR, CACNA1C, KCNJ15, CDH8, P2RX4, SLC25A37, NF1, ST3GAL2, TPD52, ART3, GYG1, HM13, PHLPP1, UBTD1, GBF1, IPO9, RASGRP1, PIMREG, DRD2, RALGAPA2, CHST8, RFX7, ADCY9, FAM216B, SORL1, RAG1, R3HDM4, NUP153, ZFP1, COX10, MRTFA, DMAC1, KCNU1, DCAF4L1, MCTP2, ERI3, FRMPD2, FBXL16, PLCH2, NOM1, PMVK, RAB1A, ALDH4A1, SPC25, KIAA1549L, RHOJ, COL6A6, LPCAT1, COL11A1, TRPM3, TPRA1, PNMA8A, TMEM131L, MAU2, NARS2, RBMS1, HELZ, GALR1, PIK3AP1, OAF, PAPPA, KIAA0232, POR, ZFPM2, IPO13, RAPGEF1, RP1L1, ASCC1, NTM, ERI1, PAM, ZXDC, CDC123, TNFRSF1B, AHCYL1, RHOG, ITGA3, WDR46, SFXN1, OR10W1, IFT43, REEP5, KCNQ5, RBM4B, ABCC2, UBN1, DEFA4, TTC34, SEC14L1, HHEX, SLC7A7, RHOH, HS6ST1, ZHX2, MAP3K20, ANGPT1, GRB10, RYR2, HDLBP, OSBPL5, UNC79, SYBU, CHLSN, TASOR2, TOP1MT, SPG7, ZNF622, C3, EPS15, TMEM52B, CHD7, TBC1D12, SMG6, UMODL1, PRDM15, OR4X1, RGS12, PFKFB3, EPB41L3, CD34, VSTM2A, CYFIP1, MGAM, KRTAP5-4, TIAM2, NOD1, NSMCE2, TNFRSF10B, WWTR1, CCDC178, AGAP1, CACNA1I, ERMARD, VPS53, BEND7, PSTPIP2, MXI1, LCOR, FTSJ3, SLC43A2, NUS1, UIMC1, ARSG, LHPP, COL4A1, GRIK2, GRP, PLTP, IL2RA, SIRPA, ZMIZ1, AGO2, RALGAPB, ACTN1, TRIM15, CIT, JMJD1C, SEC23B, MAP3K1, RASGRP3, SSH1, PPP6R3, TRIO, NR5A2, XXYLT1, GRM7, ARHGAP22, CMIP, IFT70A, FLAD1, VPS37C, HMBOX1, MYH9, C5orf63, MICAL2, GDA, SNTB1, TBC1D20, FYCO1, ETV6, FGFR2, PTPN5, PRKCE, ASAP1, BANP, THNSL2, ASF1B, JAK3, ARID5B, CACNA1A, SKI, NCAM2, DPP10, RNF185, OR8K3, CFAP92, GSTO2, LUZP2, HNRNPUL1, TUBGCP3, MAST4, WBP1L, KSR1, CACNA2D3, LRRN4, C6, ENTREP2, EIF2AK3, SOBP, LHFPL4, GPR26, PRPF8, NDRG1, DOCK1, KIF21B, RELL1, B4GALT5, LCN2, DOK3, CAMKK2, LRMDA, TRAF2, ABTB1, PRKCA, GDF15, DENND5A, RAB7A, PEX10, RBFOX3, CENPP, CMBL, SGCZ, DAAM1, MAPK14, RAPGEF2, TMCC1, CDH13, TPD52L2, NRBF2, CSMD2, SFXN2, MYO5A, KCNIP4, MGLL, DAB1, LPIN1, SZT2, ADAMTS4, KDM4B, RNASE10, CYYR1, NOS1AP, NEK6, SUSD1, MOV10L1, ARRB2, SECISBP2, TGOLN2, VPS25, MED15, TOP3A, SLC20A2, CD164L2, FUBP3, ZDHHC3, JARID2, RPS18, SCRIB, NFE2L2, DTNB, ATRNL1, NINJ2, FHIT, SLPI, PSMB7, CNTN3, BDP1, ELOVL3, CDCP1, XRCC5, CCDC92, GPR37L1, ARID1B, TNNT3, ANXA6, STK40, RCC1, PATJ, CA10, KANSL1L, MYH14, SLC26A9, UVRAG, LDLRAD4, MCC, CERK, TPRG1, RBPJ, LIFR, SLC6A19, ARG1, CPA6, KCND2, SPEN, DGKG, VPS13A, FLI1, MBP, NSD1, PDE4D, GALNT3, CTNNAL1, BSPRY, S100A8, MYO9B, LEPROTL1, TGFBI, CDH11, MKNK2, TMEM232, TRAK1, ZNF74, JDP2, GJB2, KIAA0753, IGF2R, PDE8A, TNXB, SMARCD1, PTPN7, GDF6, RNLS, PXT1, SLC38A10, KIAA0319L, RGS7, SESTD1, GPR39, TSC2, ETS1, ZFHX3, CSN2, PECAM1, FAM193B, B3GNT3, MARCHF8, FAM120B, SHC1, MBTPS1, ALDH1A2, METTL8, TCERG1L, VOPP1, ARHGAP26, NIPAL2, TANGO6, TP73, PMEPA1, MOGAT3, ERGIC1, PRPSAP1, LPIN2, WNT5B, TPM1, ZDHHC18, NRF1, CABCOCO1, IFT54, SPHKAP, UBR5, CCDC177, FOXN3, CD48, TTBK2, SFSWAP, EXOC6, CTSG, GPR179, NAV3, TLN2, OPRD1, C12orf71, ADORA2B, MKNK1, CRIM1, MYO3B, GPAT3, ISL1, GSDMD, VILL, EP400, PLPPR3, CWC27, VPS13D, PPP1R1B, LRRFIP1, PLAAT5, PUM1, KIAA0586, DNASE1, SLC25A25, ABCA13, BTLA, AOAH, SPMIP4, CRTAC1, ACAD8, LPA, GNL1, RPS6KA2, PLPP3, PTPRJ, LMO2, TAFA4, SEC16A, UBASH3B, ABCC1, PCSK9, HSPA4L, KSR2, SH3GL1, ZFR2, TRPC4, CNIH4, EPHA6, SULT6B1, RTN4, PRKAR2B, AXDND1, SEL1L2, FILIP1, PRKCZ, PTH2R, LARP1, ESRRG, PDLIM7, EZH1, SLC35B1, PDE1C, ATXN1, PIGR, COX19, DAZAP1, NID1, NRBP2, STX7, TP63, ALX4, ASH2L, UAP1, CRYBG3, NTNG2, ABI3, EDARADD, PRKRIP1, MAP7, NFATC1, CECR2, GALNT12, PBX3, SETBP1, PACSIN2, C2CD2L, KDM5B, LRFN5, ZNRF1, AHCTF1, ASAP3, CD82, C12orf42, GPR158, MFSD1, POLE, MKI67, YWHAZ, WDR25, ATG4C, COPS3, CYLC2, GRIN1, SLC12A5, PRSS8, EEA1, SPMIP3, ACBD4, OSBPL6, STXBP1, RNF130, CELF5, STON2, NELL1, SLF1, CUX2, FOXK1, BRI3, MLKL, RUBCNL, CPLX2, NFILZ, PFKP, TUSC3, RBM47, MINDY3, STIM1, ADGRA2, VAV3, YTHDC2, IGFBP5, NDUFV3, HHLA2, ERICH1, PRELID3B, CENPM, ACKR5, WIPI2, MTHFD1L, TMEM68, IFIH1, SYNDIG1L, PRTN3, AP1M2, NCAM1, DTNA, HMGCR, RARS2, USP36, CACNA2D1, TTBK1, DYNC1H1, ANO5, GATAD2B, CXCL6, VAMP5, NFIC, LRIG1, BRWD1, FAM180A, NFATC2, SLC8B1, IMPA2, DPH7, MARK3, PSD4, EGFR, ASB4, BAIAP2L1, GRID1, SMCO4, H2BC5, TTC33, MANBAL, KATNIP, SLC35D4, SPRED2, ITGA2, UPP2, NF2, DYRK1A, LONRF1, MSI2, TEX30, TTC39A, GDI2, COG7, BCKDHB, TBX18, HNRNPD, PLXNC1, FER1L6, SLCO4A1, DENND2D, FAM168A, PHF21A, CAPN14, CDK14, MYO16, BACH2, STRN4, CDA, ZBTB16, GPM6A, ANK3, USH2A, TRIM27, C1GALT1, MIER2, SEMA4B, ICOS, TBC1D2B, XKR4, GPR37, FCHSD2, PRDM10, AKNA, UBA3, GPR68, GUCY1A2, HIVEP3, EXOC3, AP1M1, MCTP1, ROPN1L, CUL1, CALN1, LRRC71, PIGU, PCCA, FMNL2, ZNF516, ATL1, CRACDL, PROM1, ZNF710, TNFRSF11A, DOK6, FOXK2, RPH3AL, ZNF398, PDCL3, FBLN7, GALNS, RBM20, CAMKMT, FNBP1, KIF5B, PPP1R12B, LPO, TAC1, OSR1, KXD1, GRHL2, WDFY4, PPT1, KIRREL3, FCGR2A, CPNE2, PTPRE, MPO, ENO1, PPP2R2B, EXOC2, ASPH, FOXF2, DHRS9, ZNF362, GAS7, CNTRL, UBE2H, PPP1R10, EXOC4, SRC, OTOA, C1orf115, RABGAP1, PLEKHG3, MRPL3, FRMD4A, PHAF1, POU4F2, CPSF3, NOTCH2, TRPM6, SLC15A4, LZTS2, SELP, SLC45A4, PTBP1, CYRIB, PPM1H, RBM44, TNFSF13B, NNT, UNKL, KCNMA1, CADPS, CUL3, LRRC4C, PARVG, GRIP2, NMT1, MATN2, CERS3, PDIA6, PIK3CD, PRKD3, PUS7, GPR6, QSOX2, CLXN, NR4A2, EYS, BMP10, DNAJB12, KAT6B, GMDS, TP53BP2, AP1AR, FBLN5, FAM178B, IGFBP3, TMEM132C, ANP32B, CERS6, ATP2C1, TMEM63A, PLAUR, DDX10, UNC13A, HDAC7, ZNF778, AK8, CELF1, CPLX1, CCDC60, SLC29A3, ARHGEF26, PSME3IP1, DYM, PKNOX2, VCAM1, CELF2, SEPTIN11, ARHGAP42, HLA-DMB, TOR1B, COL17A1, DNAJC5, FKBP5, DOP1B, ABTB2, GRK2, PCGF3, NEDD9, LARS2, PREX1, SLC17A9, DNMT3B, DISP3, RREB1, NR2E1, DENND1B, SAMD13, FANCA, CLEC12A, SIK3, STAMBPL1, COL23A1, LINC02210-CRHR1, NCKAP5, CPT1A, PNPLA2, KIF17, DOT1L, LASP1NB, ZNF496, APRT, SART1, THBS2, HPCA, PRSS3, APPL2, ROBO1, SH3BP2, C5, QPCT, PRAG1, UPF2, TNRC6B, BLM, SAG, CLASP1, IL16, VPS26B, CD44, CASS4, KIAA1958, FOXH1, CXCR2, TECPR2, FAM234A, ANO1, KANSL1, CNIH3, ZBTB14, TBXAS1, CACNA1D, UHRF1, DNAH17, CAVIN1, RAP1GAP2, EIF4G3, DAGLB, PHIP, RAB11FIP1, ANXA11, HORMAD2, BRF1, SCNN1A, SCARB2, SMYD3, INAVA, PIEZO2, RAPSN, HAS2, PDLIM1, SLC24A4, NFIA, MED21, RABGAP1L, ADIPOR2, ADGB, ADISSP, MARK4, NDRG3, ZNFX1, MAML3, PCBP3, BRINP1, TNFAIP8, ZNF875, POU2F1, VSTM1, SF3B1, RBMXL2, ANKRD30B, KMT5B, SSH2, FYB1, PROX2, ADCY10, INPP5D, MCF2L2, POLD3, FRAT1, PRUNE2, INPP5A, RUNX1, FGF12, CD59, SHROOM1, TBCD, SLC5A1, DSTYK, IMMT, DUSP16, CYP19A1, BICD2, GATA3, SNX10, TOGARAM2, SLC22A3, SLC4A1, METRNL, MAST3, TGM5, PALM2AKAP2, ZNF536, MOK, PCMTD1, TOR1AIP2, TMEM132B, TET3, GNAQ, DISC1, MUC19, KMO, GCK, TRIM67, RAB11FIP3, ZFYVE28, KCNN3, TBK1, FBXL5, LSAMP, SNTG1, TRAPPC9, ATP23, NPL, PRDM14, CUBN, IQCB1, RAB31, IQGAP2, ITGAE, NADSYN1, TMC5, PTPRG, FAT1, LAPTM4A, CD1E, MNT, APP, KCNB2, C4BPB, INO80D, OPCML, TGFB2, NLRC5, GLRA1, PML, TNFRSF8, BCL2, HMGCLL1, MVB12B, HAPLN1, C3AR1, GABPB1, SFRP1, CPQ, ZFP64, ANTXR1, ARFGAP3, BCL2L14, TOX, TMEM71, UBAC2, DCC, LAIR1, ERN1, VTI1A, CDK5RAP1, REG4, ITPKB, ATP10A, FMN2, RDX, SLC31A2, RFTN2, HECW2, PPP3CA, FAM241A, ATP2A3, NFX1, NEK7, MYO5C, ATAT1, MCHR2, SDK1, ZC3H3, MAPT, CRY2, AHCYL2, VGLL4, KLHDC4, SHISA7, PTPRT, ZFAT, SERINC5, PTPRM, NPTX1, LARP4B, TAF3, HDAC4, TNFAIP6, TSPAN15, PSMB9, DUSP3, MTUS2, DPYD, TNFRSF21, AMPD3, PTF1A, KIF5C, RRM2B, MYB, TYW1, CLDN9, PHACTR1, DENND1A, KCNQ1, PRKAG2, TMEM243, SORT1, MARK2, USP44, SSBP3, TMEM120B, RANBP17, CHUK, FLVCR2, LBR, HMX1, SLC6A9, SLC35F4, LIMS1, CRYBG1, CAMK2G, TET2, ZC3H18, MYO1E, FAM107B, MEIS3, KCNH7, DHX16, SMARCA4, P3H2, RGL1, MARCHF7, ME3, KLF11, MSH3, ZNF385D, RANBP10, CD79A, SNX29, RRM1, ARSI, PTPRC, SLC37A1, KCNG2, TINCR, KIF13A, DNMT3A, SIPA1L2, CENPV, CFAP20, MOGAT1, SHCBP1L, KIAA0513, CTNNA2, SRRM3, DYSF, EYA4, PRR3, CRYL1, ATN1, KIF1B, FAT3, PTPN4, IL40, PLPP2, CRMP1, ABHD12, FGF14, GCA, ARID5A, SCARB1, KCNAB2, LYST, SF3B3, WDR20, RIN3, TCF7L2, SETDB1, ANKS1B, RYBP, SLCO3A1, MSRB1, MSR1, ZBTB40, ST6GAL1, HDAC9, CREB3L2, LMF1, PRKAR1B, CCNA1, GFOD1, RAB8B, BCR, PACS2, HIPK3, RAB10, JAKMIP3, ATG5, LONRF2, MYO7A, MACF1, CPM, SNUPN, NIN, DAPK2, JPH2, PGS1, ZDHHC1, NQO2, ESRRB, ATG7, AAK1, DMBT1, GLIS3, PKD2, NRG3, PTPRN2, USP3, PCTP, KCNN2, NISCH, TTC6, CFAP46, GATA4, DNM1, HTR6, EYA2, ATP9A, INPP4A, PIGN, MIS18BP1, TRAPPC10, SLC25A21, DGUOK, GNG7, ZBTB17, KDM4C, FGD5, ELAPOR1, ITPR3, SPPL3, TRIM38, ESYT2, OR5D16, ALAS1, CPLANE1, KCNJ10, JCAD, SH3PXD2B, PLCL2, RHBDF2, TMEM184B, SUB1, MED12L, CARS2, POLR3D, GSTZ1, SLC44A1, SGCD, TTC7A, LIG3, GHSR, MCCC1, EIF3A, ZDHHC14, SLC17A6, NCBP3, KIN, CBLN4, SPECC1, RBFOX1, SLC46A3, MECOM, RXRA, UNG, PTCHD4, NSUN2, GRIN2B, AFDN, GSE1, RCVRN, WAC, DCDC1, UTP25, ORAI2, UGP2, PIP4K2A, EIF4G1, DLK1, ADAM10, CCDC182, NFKB1, PLEKHH1, FKRP, RNF19A, BCL6B, SYT10, GARS1, TIGIT, PPIG, OGDH, GPATCH2, ADAT1, CSGALNACT1, ARSB, GALNT9, CPNE4, AOPEP, ZMYND11, REN, CADM1, GRK5, STK35, MANEAL, MERTK, VWF, KLHL35, DLC1, CDK6, MAPKAPK2, HIPK2, PEBP1, LYRM4, FRMD1, TTLL5, AGO4, PDZD2, GAREM2, BAZ2B, NKAPL, POU6F2, DQX1, CNTN1, PPP2R5C, BTNL9, SLAMF6, CAST, MS4A3, MCM2, PBX1, BDH1, ACACA, GPR180, CTBP1, CORO2A, BLTP1, RCOR1, PLCXD3, ADAM19, ELANE, RELN, MZT2B, MEF2C, GAS2, ICE2, MXD1, NCOA7, TBC1D14, SLC2A5, MGAT5, CHRNB1, TTLL8, KCNK13, TMEM38A, OCLN, CLEC16A, TERF2, CFHR4, ANKFY1, KCNC2, RESP18, RND3, NALF1, NOVA2, NT5DC4, MTMR7, LAPTM4B, LMTK1, CHMP3, CNTNAP2, KIAA1755, SPOP, ATG13, SRGAP1, BABAM2, CNOT6, ARHGEF33, NCR2, PPP3CC, MED27, BORCS5, PTCD2, PCSK5, MLXIP, TCP11L1, RNASE9, ITPR2, ATP6V1C1, FEZ2, MGAT5B, FNDC3B, TEC, MAP1B, NAPB, DNAAF9, LCE2B, BNIP3L, ARHGAP10, TNIK, KRTAP2-1, PKN1, ECE1, PDE9A, SYNGAP1, NCOR2, CRTAP, GRAMD1B, B4GALNT2, LRRC27, ZIC1, TSKS, NDEL1, AK2, MYO7B, PINX1, PAX1, CDH10, HSPBAP1, SMG7, ACOT7, MROH6, JADE1, ECRG4, PMP22, LTBP1, MFAP3, TADA2A, ZNF696, PIP4P1, UBXN2A, PGR, GATAD2A, HTR3A, AGFG2, ADAMTS16, MCU, IL15RA, CALD1, DLG2, GBA3, MPRIP, FDX1, APMAP, AKAP13, LITAF, RASGEF1B, ARID3B, MYBL1, CDH1, MYBPHL, FTO, CCSER2, AP2A2, TRAF7, AXIN1, LHX5, ASAP2, CXADR, ZBTB46, ACSF2, CACNA1E, CHST11, CEP164, SLX4, TPM4, ALPK1, ONECUT3, NFAM1, DGKB, SMAP2, PARD3, ADARB1, CTDP1, SHE, CALR, ITPR1, SBF2, ADK, ANKRD33B, SORCS1, SLITRK5, C14orf39, VASH2, UBR4, RADIL, FARSB, GOLGA3, PRDM2, CUX1, ITSN2, COLEC12, PCYOX1, MAGI1, C2CD2, CLPB, UQCRFS1, PCNT, ABR, LIMK2, CPEB3, SLC45A2, FOXN4, NXPH1, SETD1A, NCK2, GRM1, CBFA2T3, SPOCK1, FBXL18, IQSEC1, SLC7A5, SORCS3, SYTL2, SIDT1, MCM9, FBXL7, HPD, PSTPIP1, CANX, TFCP2, SDCCAG8, CTR9, HECW1, DOCK10, DARS1, RERE, IRAK2, ALPK3, DOCK4, SHANK2, BTN3A1, GRM4, SYNE1, ZC3H12D, CIAO3, CORO1C, BCAS3, NTMT2, LRATD1, SYT2, KIT, FBLL1, IFFO1, PTPRO, GORASP2, ELOVL6, IL10RB, KLHL22, ZCCHC24, IL19, ESM1, DNAJC3, CA13, SLC39A10, SLC16A3, CAMTA1, AFF1, SEMG1, ZNF331, PRDM13, MYO5B, DNAJB6, NOD2, ERG, NOL4, PDE6A, TNIP3, SEMA3C, CHSY1, HTR4, ARNT, GABRB3, DHRS7B, GALNT2, GABBR2, INCENP, RASA3, CCDC34, CSDE1, SEMA4D, TFDP1, ESD, TEX14, SLC25A33, GPR139, CCDC30, NT5DC3, ABCC11, ASB7, PADI6, VWCE, CLSTN2, IP6K3, CNDP1, SBNO2, TULP2, RNF144A, EFR3A, GRM3, NOX4, NUP93, ABCD3, OR10P1, ARHGEF19, KANK1, METTL16, MAN1C1, SMAD3, KCNJ4, SYNJ2, CS, NRDE2, SCYL2, UBE2L3, DIP2C, NSL1, YWHAG, IGF1R, ADSS2, EXT1, LUC7L2, CCDC81, ATP2A2, ADRA2C, SYNPO2, BRD2, PDE4B, ABL1, PAQR7, P2RX3, ADAMTS9, MORC3, MTG2, SND1, LDHAL6A, ZFP90, LGR4, GALC, SIM2, STARD6, ETV7, B4GALNT3, CSPG5, BCL11B, PEX5, SCGN, CHEK2, TSPAN5, TOM1L2, MARCKS, GLRX2, CHMP4B, SPSB4, F13A1, RAB12, SMOC2, MAEA, SLX4IP, RNASEH2B, DIP2A, ARMC2, DLGAP4, SORCS2, QTGAL, MAPK4, IRF2, DHODH, BFSP1, SLC9D1, CDYL, CSMD1, AP3M2, UBR1, CSRNP2, EXOC7, ATRN, PTDSS2, UBA7, DIS3L2, GNA12, OSTF1, THEMIS2, VPS28, NXPE3, PRR5, RIN2, ZIC4, NEUROD4, EFCAB6, PAX7, TACC3, STOX2, PPM1L, ATG16L1, PIK3R6, KIAA2013, SYNE3, SNX27, NOSIP, SEPTIN8, MAVS, CDC42SE2, SULT4A1, KLF7, CHST15, LRPPRC, PRRC2B, NSD2, TP53RK, FBN1, BIN2, ACP6, NUDT19, NT5C2, ZNHIT1, NEK9, KLF16, ADTRP, GLYATL1, EDEM1, MELK, AFF3, DCUN1D1, METTL22, NCLN, MPZL3, DRAM1, GRIK4, PALD1, ADAM30, KRTAP13-3, LCK, SLAIN1, GRM8, GCNT2, ZSCAN1, RUNX2, MT2A, AK7, ASH1L, TBC1D5, TNR, BAIAP2, MROH2A, ZRANB1, FARP1, PCDHGA1, RGS22, RPTOR, OTUB2, TRIP10, HTRA3, LMTK2, PPM1A, SGMS2, DNAH8, E2F3, YAF2, YLPM1, ASTN2, KCNK15, KLHL5, FADD, ZEB2, RGMA, ANKRD60, TMEM183A, MSRA, TAOK3, HIBADH, FAM120A, CES5A, ZMAT4, ELMO1, RAD51B, PRKCB, APBA2, SHC2, DPP6, HNRNPH1, TCEA3, DHX40, PXDC1, DHX35, BAZ1B, MAML1, RIOK1, SEPTIN9, SLC8A1, SMARCA2, GRIN2A, THADA, CACNA2D4, TENM4, PPCDC, RUFY1, PSAP, SYNPO, DOCK5, PDS5A, LGALS3, SRGAP3, RALY, CNTNAP5, PLAC8, CNTD1, SH3BP5, IQCE, INPP1, PKHD1, RNF213, ENOSF1, GSN, ZAR1, SETD2, FABP5, UROS, KCNS3, TCF12, RGS6, CCIN, SEMA6B, CDH2, MNAT1, MYO6
Column: 13148_2025_1877_MOESM4_ESM.xlsx-CALRvsMPL-Gene_Name

Paper: PMC12048995 (part 1 of 2)
